Paper: PMC8830994
Source: Rummagene, which extracts columns of genes from supplementary tables. Genes are given as human symbols even where the study used another organism, and not in the table's order.

Column: 12013_2022_1067_MOESM1_ESM.xlsx-Table_S1-Protein_Name
Caption: likely form droplets spontaneously. pLLPS values for all proteins are provided in Supplementary Table **S1**  Table_S1
Genes (1344): AANAT, AARS1, ABCA2, ABI2, ABL1, ABLIM1, ACAP1, ACD, ACIN1, ACOT13, ACSL4, ACTA2, ACTB, ACTG1, ACTN2, ACTN3, ACTN4, ADAM22, ADAM23, ADRB2, ADRM1, ADSS1, AFDN, AGAP1, AGAP3, AGTR1, AHCY, AHNAK, AJUBA, AK5, AKAP13, AKAP17A, AKT1, AKT1S1, ALB, ALDOA, ALS2, AMOTL2, AMPD2, ANG, ANKHD1, ANKRD18A, ANKRD55, ANKS1A, ANPEP, ANXA1, ANXA2, AP3B1, AP5Z1, APAF1, APBB1, APP, APPL2, AR, ARAF, ARHGAP11A, ARHGAP19, ARHGAP21, ARHGAP23, ARHGAP32, ARHGEF16, ARHGEF17, ARHGEF19, ARHGEF2, ARHGEF4, ARHGEF5, ARHGEF6, ARHGEF7, ARHGEF9, ARL3, ARL6IP1, ARL6IP4, ARRB1, ARRB2, ASB1, ASS1, ATAT1, ATF2, ATG9A, ATL2, ATL3, ATM, ATP2B1, ATP2B2, ATP2B3, ATP2B4, ATP5F1A, ATP5F1B, ATP6V0B, ATXN1, ATXN1L, B4GALT7, BAAT, BAD, BAGE, BAIAP2, BANK1, BANP, BAX, BAZ1A, BCAP31, BCAR1, BCL2L11, BCL2L14, BCLAF1, BCR, BDP1, BECN1, BID, BLTP3B, BRAF, BRD1, C1QBP, C1orf226, C2CD2L, CABIN1, CACNA1S, CAD, CALM2, CALM3, CALML5, CALR, CAMK2D, CAMKK1, CAMSAP2, CAMSAP3, CAND1, CAP2, CASP3, CBARP, CBL, CBLL1, CBX4, CBY1, CC2D2A, CCDC102B, CCDC125, CCDC34, CCDC47, CCDC6, CCDC74B, CCDC88A, CCDC90B, CCNH, CCNY, CCR9, CCSER2, CCT2, CCT3, CCT4, CCT6A, CCT7, CCT8, CD74, CDC14A, CDC25A, CDC25B, CDC25C, CDC37, CDC42BPA, CDC42BPG, CDC42EP1, CDC5L, CDCA7, CDK1, CDK11A, CDK11B, CDK12, CDK14, CDK16, CDK17, CDK18, CDKN1B, CDR2L, CELF1, CENATAC, CENPV, CEP112, CEP126, CEP128, CEP131, CEP135, CEP152, CEP162, CEP170, CEP170B, CEP250, CEP290, CEP76, CEP78, CEP89, CEP95, CFAP20, CFAP410, CFL1, CFTR, CGN, CGNL1, CHAF1A, CHAF1B, CHCHD3, CHEK1, CHORDC1, CHST1, CIB1, CIC, CIMIP4, CKAP5, CKMT1A, CLASP1, CLASP2, CLK1, CLK2, CLK3, CLTC, CMPK1, CNTRL, COBLL1, COP1, COPB1, COPS4, COPS5, COPS6, COPS7B, COQ2, COX15, CPA6, CPAP, CPN1, CPNE1, CPS1, CRK, CRNKL1, CRTC1, CRTC2, CRTC3, CSAG1, CSAG2, CSE1L, CSF2RB, CSK, CSNK1A1, CSNK1E, CSNK2A1, CTH, CTNNB1, CTPS1, CTSO, CTTN, CUL1, CUL2, CUL3, CWC22, CWC27, CXCR2, CYFIP1, CYFIP2, CYLD, CYSLTR2, CYTH1, CYTH2, DAB2IP, DACT1, DCAF7, DCD, DCLRE1A, DCP1A, DCP1B, DCUN1D1, DDB1, DDIT4, DDX1, DDX27, DDX39B, DDX3X, DDX5, DDX6, DENND1A, DENND2B, DENND2C, DENND4A, DENND4C, DEPDC1B, DES, DEXI, DFFA, DHX15, DHX9, DISC1, DLD, DLG5, DLST, DMTN, DMWD, DNAJB4, DNM1L, DNMT1, DNPH1, DOCK11, DOCK4, DOCK7, DOCK9, DRD1, DSP, DTX2, DUSP16, DYNC1H1, DYRK1A, DZIP1, DZIP1L, ECHS1, EDC3, EEF1A1, EEF1B2, EEF1G, EEF2, EFNB1, EFNB3, EFTUD2, EGFR, EIF3A, EIF3E, EIF3F, EIF4A1, EIF4A3, EIF4E2, EIF4G1, ELAVL1, EML3, ENKD1, ENO1, ENTREP1, EPB41, EPB41L1, EPB41L2, EPB41L3, EPN2, EPN3, EPPK1, EPRS1, EPSTI1, ERBB2, ERBB3, ERC1, ERC2, ERMP1, ERRFI1, ESR1, ESYT1, EVC2, EXO1, EZR, F2, FAM110B, FAM110C, FAM117A, FAM117B, FAM13A, FAM13B, FAM163A, FAM53B, FAM53C, FAM9B, FASN, FBLN1, FBXO45, FGA, FGB, FGD6, FGFR2, FGG, FKBP4, FLCN, FLNA, FN1, FOS, FOXK1, FOXO1, FOXO3, FOXO4, FOXO6, FOXP4, FRMD4A, FRMD5, FRMD6, FRY, FRYL, FSCN1, FSCN2, FSHR, FTH1, FXR2, GAB2, GABARAP, GABARAPL1, GABARAPL2, GABPB1, GAN, GAPDH, GAPVD1, GARRE1, GARS1, GBF1, GCH1, GCN1, GDI1, GEM, GGT1, GIGYF1, GIGYF2, GIT1, GIT2, GLCCI1, GLI1, GLI2, GLI3, GNA14, GNB5, GP1BA, GPAA1, GPATCH2L, GPBP1L1, GPR160, GPRASP2, GPRIN2, GPSM3, GRAP2, GRB10, GRB2, GRB7, GREM1, GRID2IP, GRIP1, GSK3A, GSK3B, GSTA1, GTF2B, H1-0, H1-2, H1-3, H1-6, H2AC17, H2AX, H2BC18, H2BC4, H2BC5, H3C12, H4C9, HAT1, HAX1, HBB, HDAC3, HDAC4, HDAC5, HDAC7, HDAC9, HDIP1, HECTD1, HECTD4, HERC1, HES1, HGS, HIVEP1, HIVEP2, HMGCS2, HNRNPA1, HNRNPA2B1, HNRNPC, HNRNPCL1, HNRNPD, HNRNPF, HNRNPH1, HNRNPH2, HNRNPK, HNRNPL, HNRNPU, HOMER3, HOMEZ, HOXB13, HOXC10, HOXC4, HPCAL1, HRNR, HS6ST2, HSF1, HSF2, HSP90AA1, HSP90AB1, HSPA1L, HSPA4, HSPA5, HSPA8, HSPA9, HSPB1, HSPB6, HSPD1, HSPH1, HTT, HUS1, IARS1, ID2, IFIH1, IFT43, IGBP1, IGF1R, IGFBP3, IKBKG, IL3RA, IL9R, ILDR2, INAVA, ING1, INPP5E, INPP5F, INSR, IPO7, IQCB1, IQGAP1, IRAG2, IRS1, IRS2, IRS4, ISCU, ITCH, ITGB1, ITPKB, ITPRID2, JADE1, JUN, KANK1, KANK2, KATNIP, KCNK3, KCNK5, KCTD17, KDR, KIAA0232, KIAA0408, KIAA0930, KIAA1671, KIF13B, KIF1B, KIF1C, KIF20B, KIF21B, KIF23, KIF5A, KIF5B, KIF5C, KIF7, KLC1, KLC2, KLC3, KLC4, KLF11, KLF12, KLHDC2, KLHL7, KMT5B, KPNA1, KPNB1, KRABD4, KRT1, KRT17, KRT18, KRT19, KRT31, KRT33B, KRT34, KRT35, KRT37, KRT38, KRT8, KRT82, KRT85, KRT9, KRTAP19-5, KRTAP3-1, KSR1, KSR2, L1TD1, LAD1, LANCL1, LARP1, LARS1, LATS1, LATS2, LBR, LCA5, LCK, LCP2, LDB1, LDHA, LDHB, LGALS1, LGMN, LHX5, LIMA1, LIMK1, LIPT1, LMNA, LMNB1, LMO7, LNX1, LNX2, LONRF1, LPIN1, LPIN3, LRCH1, LRCH2, LRFN1, LRFN4, LRP1, LRPPRC, LRRK2, LSR, LTB4R, LUC7L2, LUC7L3, LUM, LUZP1, LZTS2, MAB21L2, MACIR, MADD, MAGEA1, MAGEH1, MAGI1, MAGOH, MAGOHB, MAP2K1, MAP2K2, MAP2K3, MAP2K5, MAP3K1, MAP3K15, MAP3K2, MAP3K20, MAP3K21, MAP3K3, MAP3K4, MAP3K5, MAP3K6, MAP3K7, MAP3K9, MAP7, MAP7D1, MAPK11, MAPK13, MAPK7, MAPKAP1, MAPT, MARK1, MARK2, MARK3, MARK4, MAST1, MAST2, MAST3, MCM3, MDM2, MDM4, MED19, MEF2C, MEF2D, MEFV, MET, METTL14, MEX3B, MEX3C, MFAP1, MICALL1, MIEF1, MIIP, MITF, MKRN3, MLF1, MLXIP, MNDA, MOB1A, MPHOSPH9, MPRIP, MRPL43, MRPS27, MSL2, MST1R, MT-CO2, MTCL2, MTM1, MTMR10, MTMR12, MTMR3, MTMR4, MTNR1A, MTNR1B, MTOR, MTREX, MTX2, MVP, MYC, MYCBP2, MYH10, MYH11, MYH13, MYH2, MYH3, MYH7, MYH9, MYL12A, MYL3, MYLK2, MYO1C, MYOF, N4BP3, NADK, NAPSA, NAV1, NBEAL2, NCBP1, NCBP3, NCF1, NCKAP1, NCKIPSD, NCOR1, NDE1, NDEL1, NDRG1, NDUFA5, NDUFV1, NEDD4, NEDD4L, NEDD8, NEFL, NEK1, NEK4, NELFA, NELFB, NELFE, NF1, NFATC1, NFATC4, NFKB1, NHS, NHSL1, NHSL2, NHSL3, NIN, NKAP, NKD2, NKTR, NME1, NME2, NOLC1, NOS1AP, NOXA1, NPM1, NR3C1, NRIP1, NSL1, NSUN4, NTAQ1, NUCLEOLIN, NUDCD1, NUFIP1, NUMA1, NUMBL, OARD1, OCRL, OGT, OPTN, OSBPL3, OSBPL5, OSBPL6, OTUB1, OTUD7B, OXA1L, P2RY6, P4HB, PABIR1, PABIR2, PABPC1, PABPC4, PABPN1, PACS1, PACS2, PACSIN1, PAK1, PAK4, PAK5, PAK6, PANK1, PANK2, PARD3, PARD3B, PARD6A, PARD6B, PARD6G, PARK7, PARP8, PAX9, PCBP1, PCGF5, PCM1, PCNA, PCNT, PDCD2, PDCD6, PDE1A, PDE3A, PDPK1, PDXK, PDZD11, PEAK1, PEBP1, PELO, PFKFB2, PFKFB3, PFKFB4, PFKP, PFN1, PGAM1, PGK1, PGLYRP1, PHACTR2, PHACTR4, PHB1, PHF3, PHLDB2, PI4KB, PIAS1, PIAS3, PIK3C2A, PIK3C2B, PIK3C3, PIK3CB, PIK3R1, PIK3R2, PIK3R4, PIP4P1, PITPNC1, PKM, PKP2, PKP3, PLA2G12A, PLB1, PLCH1, PLD6, PLEKHA2, PLEKHA3, PLEKHA5, PLEKHA7, PLEKHF2, PLEKHG2, PLEKHG3, PLEKHG5, PLEKHM3, PLEKHO2, PLG, PLK4, PNKP, PNLIP, PNMA1, PNMA2, PNN, POLI, POT1, PPEF1, PPFIA1, PPFIBP1, PPFIBP2, PPHLN1, PPIA, PPIG, PPIL2, PPIP5K1, PPIP5K2, PPM1D, PPM1H, PPP1CA, PPP1CC, PPP1R12A, PPP1R3D, PPP2R1A, PPP2R2B, PPP2R5D, PPP5C, PPTC7, PRAG1, PRCC, PRDX1, PRDX2, PRDX6, PRICKLE3, PRIM2, PRKACA, PRKAR2A, PRKCE, PRKCI, PRKCZ, PRKD1, PRKD2, PRKDC, PRKN, PRLR, PRMT5, PROS1, PRP4K, PRPF18, PRPF19, PRPF38B, PRPF40A, PRR14L, PRR5, PSD3, PSMB3, PSMD1, PSMD2, PSME3, PSME3IP1, PTBP1, PTBP3, PTH1R, PTOV1, PTPN13, PTPN14, PTPN2, PTPN21, PTPN3, PTPN4, PTPRA, PTPRO, PUF60, PUM1, PYHIN1, R3HDM1, R3HDM2, RAB11A, RAB11FIP1, RAB11FIP2, RAB3IP, RABEP1, RABGEF1, RABL6, RAC1, RACGAP1, RAD52, RADIL, RAE1, RAF1, RAI14, RALGPS2, RALY, RAP1A, RAP1GAP, RAP1GAP2, RAPGEF2, RAPGEF6, RASAL2, RASAL3, RASGRP3, RASSF1, RASSF2, RASSF8, RB1CC1, RBL1, RBM15B, RBM26, RBM27, RBM7, RCC1L, RCOR3, REEP1, REEP3, REEP4, REEP6, REPS2, RFC4, RFX7, RGS12, RGS3, RHBDF2, RHOBTB1, RHPN2, RICTOR, RIMS3, RIN1, RIN3, RIOK1, RIPK3, RIPK4, RIPOR2, RMDN2, RMDN3, RMND1, RNASEH2B, RND3, RNF114, RNF150, RNPS1, RPGRIP1L, RPL10A, RPL11, RPL19, RPL3, RPL31, RPL35A, RPL5, RPL6, RPLP0, RPLP2, RPRD1A, RPS3, RPS6KA1, RPS6KA5, RPS7, RSRC1, RTCB, RTKN, RTRAF, RUBCN, RUSC2, RUVBL1, RUVBL2, RXFP3, S100A6, SACK1B, SACK1G, SAMD4A, SAMD4B, SAP18, SASH1, SAV1, SCAMP2, SCEL, SDF4, SDHA, SDHC, SEC61A1, SEPTIN6, SERPINA1, SET, SF3B1, SF3B3, SFN, SGF29, SH2B3, SH2D3A, SH2D3C, SH3BP2, SH3BP4, SH3BP5L, SH3GL1, SH3PXD2A, SH3RF1, SH3RF3, SHB, SHC1, SHCBP1, SHKBP1, SHOC2, SHROOM1, SHROOM2, SHROOM3, SHTN1, SIK1, SIK2, SIK3, SIMC1, SIPA1, SIPA1L1, SIPA1L2, SIPA1L3, SKIC8, SKP2, SLAIN1, SLAIN2, SLC15A3, SLC25A6, SLC27A2, SLC4A7, SLC9A1, SLITRK1, SMAD9, SMARCA4, SMARCB1, SMARCD1, SMC1A, SMC5, SMTNL2, SNAPIN, SNCA, SNRNP200, SNRNP40, SNW1, SNX10, SNX24, SNX33, SOAT1, SOCS3, SOD1, SON, SORBS1, SORBS2, SOX10, SOX2, SP2, SPATA13, SPATA18, SPECC1L, SPEG, SPIRE1, SPIRE2, SPR, SPRYD3, SPTAN1, SPTBN1, SRGAP1, SRGAP2, SRPK1, SRPK2, SRRM1, SRRM2, SRSF1, SRSF10, SRSF11, SRSF12, SRSF3, SRSF4, SRSF6, SRSF7, SRSF8, SSB, SSBP1, SSH1, SSTR4, SSX2IP, STAC, STAM, STIM1, STK11, STK25, STK3, STK38, STK38L, STK4, STOX2, STRN3, SUCO, SUN2, SUPT6H, SYDE2, SYNGAP1, SYNGR3, SYNJ2, SYNPO, SYNPO2, TAB2, TAB3, TAF9, TANC2, TAOK1, TBC1D1, TBC1D22A, TBC1D22B, TBC1D25, TBC1D3, TBC1D4, TBC1D5, TBC1D7, TBL3, TBP, TCF20, TCF4, TCP1, TERF1, TESK1, TESK2, TESPA1, TET2, TFAP2B, TFB1M, TFCP2, TFDP2, TFE3, TFEB, TFRC, TGFBR1, TGIF2LY, TH, THAP11, THRAP3, TIAM1, TIMM13, TIMM50, TINF2, TJP2, TK1, TKT, TLK1, TLN1, TMEM102, TMEM17, TMEM176B, TMEM54, TMT1A, TNFAIP3, TNFRSF10A, TNFSF13B, TNIP3, TNK1, TNPO1, TNS2, TNS4, TP53, TP53BP2, TPD52, TPD52L1, TPH2, TPI1, TPM1, TPMT, TRA2A, TRA2B, TRAP1, TRAPPC10, TRAPPC14, TRAPPC9, TRIM21, TRIM28, TRIM32, TRIM42, TRIM62, TRIP11, TRMT6, TSC1, TSC2, TSFM, TSLIG2, TSNAX, TSR1, TTBK1, TTC17, TTC28, TTLL7, TTN, TUBA1A, TUBA1B, TUBA1C, TUBA3D, TUBB, TUBB1, TUBB2A, TUBB3, TUBG1, TUT1, TWNK, TXN, UACA, UBA1, UBAC1, UBC, UBE3A, UBQLN4, ULK1, ULK2, ULK4, UPF1, USP12, USP21, USP22, USP32, USP38, USP42, USP43, USP46, USP54, USP8, UVRAG, VAMP3, VAMP8, VANGL2, VARS1, VASH2, VASP, VCAM1, VCL, VCP, VDAC1, VIM, VIPAS39, VIRMA, VNN2, VPS13D, VPS33B, VTN, WASF1, WASF2, WASF3, WDR20, WDR37, WDR62, WDR77, WEE1, WNK1, WNK2, WNK4, WTAP, WWC1, WWC2, WWOX, WWTR1, XPO1, XRCC6, YAP1, YBX1, YWHAB, YWHAE, YWHAG, YWHAH, YWHAQ, YWHAZ, ZBTB17, ZBTB21, ZC2HC1C, ZC3H13, ZC3H14, ZC3H18, ZC3HC1, ZCCHC8, ZDHHC5, ZFP36L1, ZFP36L2, ZFYVE21, ZKSCAN8, ZMYM3, ZNF248, ZNF346, ZNF395, ZNF397, ZNF444, ZNF638, ZNF839, ZNG1B, ZSCAN9

Column: 12013_2022_Article_1067.nxml--Protein
Caption: As discussed above, **1**  Experimental characterization of phase separation of 14-3-3 binding partnersAPCCEP152CHAF1ADACT1DCP1ADDX3XEDC3ERC1GIT1H1.2hnRNPA1hnRNPA2hnRNPDHSF1HTTLATS1MPRIPNELFENPM1p53PCNTPLK4RAD52SARS-CoV-2 nucleocapsid proteinSOX-2SRRM2SynGAPtauTFE3TFEBUBQLN4USP42YAP
Genes (25): APC, CEP152, CHAF1A, DACT1, DCP1A, DDX3X, EDC3, ERC1, GIT1, H1-2, HSF1, HTT, LATS1, MPRIP, NELFE, NPM1, PCNT, PLK4, RAD52, SRRM2, TFE3, TFEB, UBQLN4, USP42, YAP1
